Source: Rummagene, which extracts columns of genes from supplementary tables. Genes are given as human symbols even where the study used another organism, and not in the table's order.

Genes (6): MMP1, MMP3, MMP2, MMP8, MMP9, MMP7
Column: biomedicines-10-01891.nxml--Polymorphism; biomedicines-10-01891.nxml--SNP

Paper: PMC9405670
